Paper: PMC6363388
Source: Rummagene, which extracts columns of genes from supplementary tables. Genes are given as human symbols even where the study used another organism, and not in the table's order.

Column: elife-40199-fig6-data1.xlsx-Regulated_genes-Unnamed_0; elife-40199-fig6-data1.xlsx-Regulated_genes-Unnamed_1
Caption: and pyridine metabolism pathways, whereas cell death and proliferation pathways were downregulated (Figure 6B, **Figure 6—source data 1**)  Acidosis regulated genes and pathways
Genes (157): ABCA1, ABLIM3, ADGRG1, AKR1C2, ALDH1A2, ANKRD33B, ANPEP, ANXA6, AQP3, ARRDC4, ATP5F1E, ATXN10, B2M, BMAL2, BTBD3, C3, CARD11, CCDC34, CD24, CD44, CDA, CDH2, CEMIP, CGA, CKAP4, CLU, COL14A1, COL25A1, COL3A1, COL4A4, COL5A1, COL6A1, CPA4, CPS1, CREB3L1, CRLF1, CRYAB, CSDC2, CTNNB1, CXCL8, CXXC5, CYP1B1, DDIT4, DKK1, DPYSL3, EEF1A2, EFEMP1, ELFN2, ENO3, EPHA7, EPHB2, F3, FADS2, FARP1, FBLN5, FLNA, FLNB, FLNC, FMN2, FRMD6, FSTL1, GNG11, GOLM1, GPNMB, GPRC5A, GPRC5B, GPX3, GREM2, H2AZ1, HEG1, HS6ST3, HTRA1, IDI1, IGFBP5, IGFBP7, IGSF10, IL32, IL6, IL7R, IQGAP2, IRAK1, ITGA11, ITGA5, ITPR1, KCTD12, KRT8, LAMA1, LAMC1, LDHB, LIMA1, LOXL2, LUM, MAP1B, MAP7, MLXIP, MMP2, MSN, MUC13, MUC16, MYLK, MYO10, NCS1, NID1, NPNT, NPR1, NPTX1, OLFM1, OLFML2A, PCDHAC2, PCOLCE, PDE3A, PDE4D, PDK4, PEG10, PITPNC1, PLA2G4A, POSTN, PPP1R3C, PRSS23, PTP4A1, PTPRJ, QPRT, QSOX1, ROS1, SC5D, SCARA3, SCD, SDC2, SDC3, SEMA7A, SERPINE1, SH3BP5, SH3KBP1, SLCO2A1, SMOC1, SMS, SPINK6, SPOCK1, STAC2, STC2, SULF2, SYT12, TAGLN, TFPI2, TGFBI, THBS1, TNC, TNIP1, TNNC1, TPT1, TRIO, TXNIP, ULK1, WFDC1, YIPF5, ZNF185, ZNF423
